Gene lists read by software from the paper's tables and supplementary files (Rummagene). Names were converted to human gene symbols, whatever the organism studied; row order is not kept.

Genes (7): F8, ATP5PF, F3, F7, F9, F2, F5
Column: JAPTR-11-13.nxml--Formulation
Caption: PY percent is represented in **Table 3**  Particle size, entrapment efficiency, and PY (%) of terbinafine hydrochloride nanosponges formulationsF1F2F3F4F5F6F7F8F9

Paper: PMC7034181
